Gene lists read by software from the paper's tables and supplementary files (Rummagene). Names were converted to human gene symbols, whatever the organism studied; row order is not kept.

Genes (486): ABCA12, ABHD4, ACER2, ACTA2, ADAM22, ADAMTS17, ADGRG1, AEN, AGAP1, AHNAK2, AKR1B15, ANKRA2, APAF1, APBB2, APOBEC3C, APOBEC3D, APOBEC3H, ARHGAP10, ARHGAP11A, ARHGAP26, ARHGAP42, ARHGEF3, ARHGEF39, ARID1B, ARID5B, ARL15, ARRDC4, ASPM, ATF3, ATG10, ATOSA, ATXN1, ATXN7L1, AURKA, BAG1, BAZ2B, BCKDHB, BCL6, BIRC3, BLOC1S2, BMERB1, BORA, BRD8, BTBD9, BTG2, BUB1, BUD31, C1orf116, CA2, CACNA1A, CAMK2D, CASK, CCDC91, CCDC92, CCN1, CCNB1, CCNB2, CCNE1, CCNE2, CCNG2, CD274, CD83, CDCA2, CDCA3, CDCA8, CDKAL1, CDKL2, CDKL5, CDKN1A, CEACAM1, CEACAM5, CENPA, CENPE, CENPF, CEP128, CEP15, CERS3, CHST11, CITED2, CKAP2L, CMBL, CMIP, CNNM4, COG5, CRIPTO, CSF1, CSRNP1, CTBP2, CTSS, CUX1, CYFIP2, DBF4, DCLRE1B, DCP1B, DDB2, DEPDC1, DEPDC1B, DEPDC7, DHRS13, DIAPH2, DIAPH3, DLGAP5, DLX1, DNAI3, DOCK1, DOCK3, DOCK4, DRAM1, DST, DTL, DUSP1, DUSP19, DYM, E2F7, EFNB1, EGR1, EHBP1, EPN3, EPPK1, EPS8L2, ETS1, EXOC4, EXOC6B, EXT1, FAF1, FAM111B, FAM217B, FAS, FDXR, FGD1, FGD4, FHIT, FHL2, FMNL2, FOS, FOXP1, FRMD5, FTO, FUT8, G2E3, GAB1, GABARAPL1, GADD45A, GALNT18, GAS2L3, GBP3, GBX2, GDF15, GJB3, GJB5, GLIPR1, GPHN, GPR87, GPRC6A, GRB10, GRHL3, GTF2IRD1, GTSE1, GULP1, H1-2, H1-4, H1-5, H2AC11, H2AC12, H2AC13, H2AC14, H2AC15, H2AC20, H2AC21, H2AC25, H2AC4, H2AC6, H2AC8, H2BC11, H2BC12, H2BC12L, H2BC13, H2BC14, H2BC17, H2BC18, H2BC21, H2BC26, H2BC3, H2BC5, H2BC9, H3C1, H3C10, H3C13, H3C15, H3C2, H3C7, H3C8, H4C1, H4C11, H4C12, H4C2, H4C4, H4C5, H4C8, H4C9, HMGA2, HMMR, HMOX1, HOXB8, HPCAL1, HS6ST1, HS6ST2, HYLS1, IER5, IFIT3, IFNAR2, IGF2BP3, IKBIP, IL22RA1, INCENP, INPP1, INPP5D, INTS5, IRF1, IRS2, ISG15, JARID2, JUN, KAT6B, KDM4C, KIAA0040, KIF14, KIF18A, KIF20A, KIRREL1, KITLG, KLF12, KLF2, KLF6, KLHL29, KLK6, KLK7, KRTAP2-1, KRTAP2-2, KRTAP2-3, KSR2, LACC1, LAMA3, LAMP3, LARP4B, LHX2, LIN37, LIPH, LPAR6, LPP, LRBA, LYNX1, LYPD3, MAGI1, MAML2, MAP10, MAP1S, MAP3K13, MBD5, MDM2, MED13L, MGAT5, MID1, MPZL2, MSI2, MYB, MYBL1, MYO1E, NBAS, NEK2, NFIA, NFKBIA, NINJ1, NKTR, NOSTRIN, NR4A1, NR4A2, NR4A3, NR6A1, NTPCR, NTSR1, NUAK1, OGN, OPHN1, OR2L3, OR2M3, OR51B2, OR51B4, OR51B5, OR51I1, OR8D1, OSGIN1, OTUD6B, OTULINL, PAG1, PARD3, PARD6G, PDGFA, PDLIM3, PGF, PHLDA3, PHLPP1, PHYHIP, PI4K2A, PIBF1, PIERCE2, PIP4K2A, PITPNC1, PLAU, PLGLB2, PLK1, PLK2, PLK3, PMAIP1, PML, PNRC1, POLH, PPM1D, PPP3CA, PRDM1, PRKAB1, PRKAB2, PRKCE, PRKCH, PRPF39, PRR11, PRRG4, PSMC3IP, PSRC1, PTAFR, PTCH1, PTK2, PTPRG, PTPRK, PTPRM, PTPRO, RAB27B, RAB33B, RABGAP1L, RABIF, RAD51B, RAET1G, RAET1L, RASA1, RASAL2, RASSF4, RASSF6, RBM24, RBPMS2, REEP1, RGCC, RGS5, RHOBTB3, RIBC2, RINL, RIOK3, RIT1, RNF144B, RNF168, RNF19B, ROR1, RPS27L, RPTOR, RRM2B, RSRC1, RUMY1, RUMY2, RUMY3, RUMY4, SACK1D, SAMD12, SAT1, SBF2, SDC1, SERPINB5, SERPINE1, SERTAD1, SESN1, SESN2, SFN, SGK1, SGO2, SH3D19, SIL1, SIPA1L1, SIPA1L3, SLC10A5, SLC22A16, SLC25A13, SLC29A3, SMAD3, SMAD6, SNAI1, SOX4, SPAG5, SPIDR, SPRY1, SRBD1, SRGAP1, SRGAP2C, SRSF5, SSH2, SSX1, STAG1, STAT4, STK17A, STK39, SULF2, SUPT3H, SUSD2, SUSD6, SYT1, TANC1, TANC2, TANGO6, TAP1, TBC1D2, TBC1D22A, TBL1X, TBX3, TCF19, TCF7L2, TCP11L1, TFAP2C, TGFA, TGM2, THEM6, TIAM1, TIGAR, TIMMDC1, TIPE1, TLCD1, TLR3, TMEM117, TMEM171, TMEM40, TMEM63B, TMTC2, TNFAIP3, TNFRSF10B, TNFRSF10C, TNFRSF10D, TNIK, TNS3, TOB1, TP53I3, TP53INP1, TP73, TPK1, TRAF4, TRIM21, TRIM59, TRIO, TRPM6, TSPAN18, TTK, TTYH3, TUBGCP3, TUFT1, UBE2E2, ULBP1, ULBP2, USP53, UST, UVRAG, VAV2, VCAN, VPS13B, VTI1A, XPC, XRCC4, YPEL3, ZFAT, ZMAT3, ZNF385A, ZNF394, ZNF407, ZNF426, ZNF594, ZNF609, ZNF658, ZNF672, ZNF79, ZNF804A, ZNF823, ZRSR2
Column: oncotarget-12-2006-s002.xlsx-Master_List-Unnamed_3

Genes (25): ATF3, BTG2, CD274, CDKN1A, DCP1B, E2F7, FAS, GDF15, GPR87, IER5, LHX2, MDM2, PLK2, POLH, PPM1D, PRDM1, RNF19B, SERPINB5, SERTAD1, SESN1, SESN2, TOB1, TP53INP1, TUBGCP3, ZNF79
Column: oncotarget-12-2006-s002.xlsx-Pan-drug-Unnamed_0

Genes (17): ATF3, BTG2, CDKN1A, DCP1B, FAS, GDF15, GPR87, MDM2, POLH, PPM1D, PRDM1, SERPINB5, SERTAD1, SESN1, SESN2, TP53INP1, ZNF79
Column: oncotarget-12-2006-s002.xlsx-Pan-drug-Pan-drug_p53-dependent_signature

Genes (61): ARHGEF39, BRD8, CACNA1A, CCNE1, CCNG2, CDCA8, CENPA, CKAP2L, DTL, H1-2, H1-4, H1-5, H2AC11, H2AC12, H2AC13, H2AC14, H2AC20, H2AC21, H2AC25, H2AC6, H2AC8, H2BC12, H2BC12L, H2BC13, H2BC17, H2BC18, H2BC21, H2BC26, H2BC3, H2BC5, H2BC9, H3C1, H3C13, H3C15, H3C2, H3C7, H3C8, H4C1, H4C11, H4C12, H4C2, H4C4, H4C5, H4C8, H4C9, HYLS1, INCENP, KIRREL1, KLF2, MYBL1, NEK2, PLAU, PSMC3IP, RASSF6, SACK1D, SMAD6, SOX4, TRAF4, TRIM59, TTK, ZNF658
Column: oncotarget-12-2006-s002.xlsx-5-FU-specific-5-FU-specific_signature

Genes (55): ARHGEF39, BRD8, CCNE1, CCNG2, CDCA8, CENPA, CKAP2L, DTL, H1-2, H1-4, H1-5, H2AC11, H2AC12, H2AC13, H2AC14, H2AC20, H2AC21, H2AC25, H2AC6, H2BC12, H2BC12L, H2BC13, H2BC17, H2BC18, H2BC21, H2BC26, H2BC3, H2BC5, H2BC9, H3C1, H3C15, H3C2, H3C7, H3C8, H4C1, H4C11, H4C12, H4C2, H4C4, H4C5, H4C9, HYLS1, INCENP, KIRREL1, KLF2, MYBL1, NEK2, PLAU, PSMC3IP, SACK1D, SMAD6, SOX4, TRAF4, TRIM59, TTK
Column: oncotarget-12-2006-s002.xlsx-5-FU-specific-5-FU-specific_p53-independent_signature

Genes (158): ABCA12, ABHD4, ADAMTS17, AKR1B15, ANKRA2, APAF1, APOBEC3C, APOBEC3D, APOBEC3H, ARHGAP10, ARHGAP11A, BAG1, BCKDHB, BIRC3, BLOC1S2, BMERB1, BUB1, CAMK2D, CASK, CCDC91, CCDC92, CCNB1, CCNB2, CD83, CDKAL1, CDKL2, CEACAM5, CEP128, CERS3, CITED2, CMBL, CNNM4, COG5, CTBP2, DEPDC1B, DEPDC7, DIAPH2, DIAPH3, DLGAP5, DLX1, DNAI3, DOCK1, DOCK3, DRAM1, DST, DYM, EFNB1, EHBP1, EPN3, EPS8L2, EXOC4, EXOC6B, FAF1, FDXR, FHIT, FMNL2, FTO, G2E3, GRHL3, HMGA2, HPCAL1, HS6ST2, IFIT3, IFNAR2, IKBIP, IRS2, ISG15, KIAA0040, KITLG, KSR2, LACC1, LAMP3, LARP4B, LIN37, LRBA, LYNX1, MED13L, MGAT5, MID1, MPZL2, MSI2, MYB, NBAS, NTPCR, OGN, OR51B2, OR51B5, OR51I1, OTULINL, PARD6G, PDLIM3, PGF, PI4K2A, PIBF1, PIERCE2, PIP4K2A, PLGLB2, PPP3CA, PRKAB2, PRR11, PRRG4, PTCH1, PTK2, PTPRO, RAB27B, RAB33B, RABGAP1L, RAD51B, RAET1G, RASA1, RBPMS2, REEP1, RGS5, RHOBTB3, RINL, RIT1, RNF144B, RNF168, RPS27L, RRM2B, RSRC1, SDC1, SFN, SGO2, SLC25A13, SLC29A3, SMAD3, SPAG5, SPIDR, SPRY1, SRBD1, STAG1, STAT4, STK17A, STK39, SUPT3H, TAP1, TBL1X, TCP11L1, TFAP2C, TLR3, TMEM40, TMEM63B, TNFRSF10C, TP53I3, TP73, TRIM21, TRIO, TRPM6, TTYH3, UBE2E2, VPS13B, VTI1A, XPC, XRCC4, ZNF672, ZNF804A, ZNF823
Column: oncotarget-12-2006-s002.xlsx-CPT-specific-Unnamed_0

Genes (111): ABHD4, ADAMTS17, AKR1B15, APOBEC3H, ARHGAP10, ARHGAP11A, BAG1, BCKDHB, BMERB1, BUB1, CAMK2D, CASK, CCDC91, CCNB1, CCNB2, CD83, CDKAL1, CDKL2, CEP128, CITED2, CMBL, CNNM4, COG5, CTBP2, DEPDC1B, DEPDC7, DIAPH2, DIAPH3, DLGAP5, DLX1, DOCK1, DOCK3, DST, DYM, EHBP1, EXOC4, EXOC6B, FAF1, FHIT, FMNL2, FTO, G2E3, GRHL3, HMGA2, HS6ST2, IFIT3, IFNAR2, IRS2, ISG15, KIAA0040, KITLG, KSR2, LARP4B, LRBA, MED13L, MGAT5, MID1, MPZL2, MSI2, MYB, NBAS, OR51B5, OR51I1, PDLIM3, PGF, PI4K2A, PIBF1, PIERCE2, PIP4K2A, PLGLB2, PPP3CA, PRKAB2, PRR11, PRRG4, PTCH1, PTK2, RABGAP1L, RAET1G, RASA1, REEP1, RGS5, RHOBTB3, RIT1, RNF168, RSRC1, SFN, SLC25A13, SLC29A3, SMAD3, SPAG5, SPIDR, SPRY1, SRBD1, STAG1, STAT4, STK39, TAP1, TBL1X, TFAP2C, TMEM40, TMEM63B, TP73, TRIM21, TRIO, UBE2E2, VPS13B, VTI1A, XRCC4, ZNF672, ZNF804A, ZNF823
Column: oncotarget-12-2006-s002.xlsx-CPT-specific-Unnamed_6

Genes (49): ABCA12, ANKRA2, APAF1, APOBEC3C, APOBEC3D, BIRC3, BLOC1S2, CCDC92, CEACAM5, CERS3, DNAI3, DRAM1, EFNB1, EPN3, EPS8L2, FDXR, HPCAL1, IKBIP, LACC1, LAMP3, LIN37, LYNX1, NTPCR, OGN, OR51B2, OTULINL, PARD6G, PTPRO, RAB27B, RAB33B, RAD51B, RBPMS2, RHOBTB3, RINL, RNF144B, RPS27L, RRM2B, SDC1, SGO2, STK17A, SUPT3H, TCP11L1, TLR3, TMEM63B, TNFRSF10C, TP53I3, TRPM6, TTYH3, XPC
Column: oncotarget-12-2006-s002.xlsx-CPT-specific-CPT-11-specific_p53-dependent_signature

Genes (49): ACTA2, AEN, AHNAK2, ATOSA, CEP15, CRIPTO, CSRNP1, CTSS, DUSP1, DUSP19, EGR1, ETS1, FGD1, FGD4, FOS, GLIPR1, HOXB8, HS6ST1, INPP1, INTS5, KLF6, KLK6, KLK7, KRTAP2-2, LYPD3, MAP1S, MBD5, NKTR, NR4A3, NTSR1, NUAK1, PHYHIP, RBM24, RIOK3, SAT1, SH3D19, SLC22A16, SRSF5, SSX1, SUSD2, TGM2, THEM6, TIGAR, TLCD1, TUFT1, ULBP1, USP53, VCAN, ZNF394
Column: oncotarget-12-2006-s002.xlsx-Ox-specific-Unnamed_0

Genes (30): AEN, AHNAK2, ATOSA, CSRNP1, DUSP1, EGR1, ETS1, FOS, GLIPR1, HS6ST1, INTS5, KLF6, KRTAP2-2, LYPD3, MAP1S, NKTR, NR4A3, NTSR1, NUAK1, RBM24, RIOK3, SAT1, SH3D19, SRSF5, THEM6, TLCD1, TUFT1, ULBP1, USP53, ZNF394
Column: oncotarget-12-2006-s002.xlsx-Ox-specific-Unnamed_6

Genes (19): ACTA2, CEP15, CRIPTO, CTSS, DUSP19, FGD1, FGD4, HOXB8, INPP1, KLK6, KLK7, MBD5, PHYHIP, SLC22A16, SSX1, SUSD2, TGM2, TIGAR, VCAN
Column: oncotarget-12-2006-s002.xlsx-Ox-specific-Oxaliplatin-specific_p53-dependent_signature

Genes (56): ADAM22, ARHGAP42, ARHGEF3, ARID5B, ATXN1, ATXN7L1, BAZ2B, BTBD9, CDKL5, CMIP, CUX1, DOCK4, EXT1, FAM217B, FUT8, GBX2, GTF2IRD1, IGF2BP3, JARID2, KAT6B, KDM4C, KLF12, KLHL29, MAML2, MYO1E, NFKBIA, NR6A1, OPHN1, OR2M3, OR8D1, OSGIN1, PHLPP1, PITPNC1, PRKCE, PRKCH, PRPF39, PTPRM, ROR1, SIPA1L3, SRGAP1, SRGAP2C, SSH2, TANC1, TANC2, TANGO6, TBC1D22A, TBX3, TIAM1, TNS3, TSPAN18, UST, UVRAG, VAV2, ZFAT, ZNF407, ZNF426
Column: oncotarget-12-2006-s002.xlsx-Cis-specific-Unnamed_0

Genes (49): ADAM22, ARHGEF3, ARID5B, ATXN7L1, BAZ2B, BTBD9, CDKL5, CMIP, CUX1, EXT1, FAM217B, FUT8, GBX2, IGF2BP3, JARID2, KAT6B, KDM4C, KLF12, KLHL29, MYO1E, NFKBIA, NR6A1, OPHN1, OR8D1, OSGIN1, PHLPP1, PITPNC1, PRKCE, PRKCH, PRPF39, PTPRM, ROR1, SIPA1L3, SRGAP1, SRGAP2C, SSH2, TANC1, TANC2, TANGO6, TBC1D22A, TBX3, TIAM1, TNS3, TSPAN18, UST, UVRAG, VAV2, ZFAT, ZNF407
Column: oncotarget-12-2006-s002.xlsx-Cis-specific-Unnamed_6

Genes (8): ARHGAP42, ATXN1, DOCK4, GTF2IRD1, MAML2, OR2M3, SSH2, ZNF426
Column: oncotarget-12-2006-s002.xlsx-Cis-specific-Cisplatin-specific_p53-dependent_signature

Genes (6): ARRDC4, GADD45A, LPAR6, SLC10A5, SNAI1, ZRSR2
Column: oncotarget-12-2006-s002.xlsx-CisOx-specific-Cis_Ox-specific_signature

Genes (7): C1orf116, CEACAM1, KRTAP2-1, LIPH, PHLDA3, SERPINE1, SUSD6
Column: oncotarget-12-2006-s002.xlsx-5-FU_CPT_Ox-specific-5-FU_CPT_Ox-specific_signature

Genes (50): ADAM22, APBB2, ARHGAP42, ARID1B, ARID5B, ARL15, ATF3, ATXN1, ATXN7L1, CDKAL1, CDKL5, CEP128, CHST11, CTBP2, FGD4, FRMD5, H1-2, H2AC8, H2BC14, H2BC26, IGF2BP3, KDM4C, KLF12, KRTAP2-2, KSR2, LPP, MAGI1, MAML2, MAP3K13, MBD5, MYO1E, NFIA, NUAK1, OR51B2, OR51B4, PRKCH, PTPRK, PTPRM, SIL1, SIPA1L3, SRGAP1, SULF2, SYT1, TANC1, TLCD1, TPK1, UST, VCAN, XRCC4, ZNF407
Column: oncotarget-12-2006-s002.xlsx-Cis_vs_Ox-Cis_Ox_differences

Paper: PMC8487728
